Paper: PMC4350362
Gene lists read by software from the paper's tables and supplementary files (Rummagene). Names were converted to human gene symbols, whatever the organism studied; row order is not kept.

Column: oncotarget-05-12978.nxml--Serum_marker
Caption: to distingish between patients with pancreatic cancer and healthy donors has already been adressed [**1**]  Area under the receiver operating characteristic curves (AUC) of serum MMPs for the diagnosis of patients with pancreatic cancer vs. healthy control donorsThe cutoff was determined using the Youden-IndexMMP-1MMP-2MMP-3MMP-7MMP-9MMP-10MMP-12
Genes (6): MMP12, MMP3, MMP10, MMP2, MMP9, MMP7
